Gene lists read by software from the paper's tables and supplementary files (Rummagene). Names were converted to human gene symbols, whatever the organism studied; row order is not kept.

Genes (436): SH2B3, IL1RAP, DNTTIP1, H1-0, KCNQ4, HSPB3, YPEL5, DNAH5, NR3C2, PGBD4, PHACTR1, FILIP1L, OXTR, MAP4K5, IER3, JAK1, GJA1, OGFOD1, ADGRG1, ARHGAP22, CTSC, HPSE, PTEN, P2RX7, RBBP6, TNFRSF12A, INSM1, IL6R, QRFPR, FEM1C, NFIA, FGFR2, ATL1, SYNE1, HAS2, TMEM47, PCDH8, H2BC21, BMP6, TRIM48, FLRT1, IMPA2, CYP1B1, KCTD11, PLAAT1, PRIMA1, EPAS1, EGR2, NCOA3, CYTH3, CLIP1, WIPI2, PNO1, TRIM47, RBPMS, DUSP10, SLC38A2, TXNRD1, CAPN5, CABP7, C1orf198, ROR1, MAL, HDAC9, MCOLN2, SAMD9, SGK1, MFAP3L, NEXN, CCDC28A, PIK3CD, ENC1, PMAIP1, NDRG1, VMP1, PCDH7, CDH11, GSTA1, EML1, DEPDC7, FOXN3, BRI3BP, CDH6, ATP10B, HEXIM1, ARL4C, PEG3, TMEM178A, AKAP13, RNF150, SLC29A1, MAP3K8, PDE3B, DOK5, HECA, NASP, KIF16B, FKBP3, KRCC1, CA12, ATP1B1, PALLD, RBM33, MXD4, EPPK1, FOS, CYLD, TFPI2, NGFR, LIFR, DSEL, PDGFA, VDR, LRRN3, PINK1, SNAI2, APCDD1, AXL, PLPPR4, ADAT2, GAS1, CCL20, PRPF40A, ZEB2, ZFP36, ERC2, BOLA3, ETV5, EPHA2, SLC5A3, RASSF4, FOXF1, YPEL3, ST3GAL1, INPP5F, PIK3CA, PALMD, PTPRE, PLAU, LRP12, MAP1B, ATOSA, ITGB8, MAGOHB, HIPK3, CREBRF, ZBTB38, CCN2, MTUS1, CCND1, NIBAN1, INHBA, LPIN1, NAV3, CNIH3, RAB40B, ELOVL6, RABEPK, AMOTL2, ADM, MFSD2A, CA13, NATD1, TRIM51, WBP1L, COL24A1, ARID5B, PHLDA2, LYPD1, INTS6, PRUNE2, PRICKLE2, EZR, N4BP2L1, PRICKLE1, DDAH1, SPRY2, NFKBIA, SKP2, ZIC1, XYLT1, KIT, PDSS1, PIGA, NACC2, SLC26A2, AGO4, PNPLA8, ASTN2, CCNDBP1, EIF2B3, NHSL3, VGLL3, RESF1, FAM181B, KCNQ5, MYADM, MMP16, AHNAK, BCL3, KCNN4, TIFA, ATP2B4, NAT1, REEP3, GADD45B, ITGA4, HBP1, CXCL12, ACVR1, HES1, TP53INP1, ALDH3A2, BCLAF1, TP53INP2, WDR72, TRIM45, WASF2, SLFN12, FOXC1, NANOS1, POPDC1, SWAP70, KLHL24, USP48, EVA1A, SEMA3C, ATP8B1, WIPI1, DLC1, SCFD2, AJUBA, JUNB, DOCK11, IGF1R, SPRY4, NEDD4L, HRCT1, RELB, GCLM, H1-2, ATXN1, TNFAIP3, ACSBG1, ITGA2, LURAP1L, TMEM100, SPIDR, SNN, HEY2, RAPGEF5, S1PR3, PLEKHS1, PCDH18, TGFB2, ADAMTS3, SYTL2, KLF13, LPL, GJC1, JAK2, GPR137B, FSTL1, RCAN1, S100A3, PLPP1, BCL6, ATL2, CCN1, INSR, IRF9, NFKBIZ, TEX15, IFIT2, CCDC50, MAF, L1CAM, ELF1, SLC12A6, SHC3, PSEN1, RHOBTB3, ETV1, LHFPL6, PDE4B, UGCG, PRSS23, PERP, CAVIN1, TAB2, SPRED2, GPHN, FBXO32, LRRC8C, LATS2, DUSP6, GLIS3, ZRANB3, CEBPD, HOMER1, ZNF608, H2AC6, DNAJC6, TEAD3, SH3TC2, TRIB2, MAP3K5, NFATC1, KDM7A, PJA2, SECTM1, SNX22, LBH, P2RX5, TSC22D2, FZD5, TENT5A, SMIM14, ERFE, SORBS2, PTGS2, NFIL3, IRF1, TPST1, GPR88, B4GALT1, SHROOM3, SERPINB8, PDE4DIP, ARMC9, EDNRB, IRS2, GLUL, BACH2, CARD10, BOK, DAPK3, SYNC, ELK3, SNX21, MYBBP1A, STUM, MEST, OPTN, ACTA1, STON1, EPB41L4A, PDCD4, IRAK2, FAT4, CLDN15, CGGBP1, CISD3, SAP30L, TSPAN5, ATF3, MYOF, SLC35F5, PLAT, LYST, NT5E, KATNAL2, ARHGAP5, LOX, RRP9, POLR3G, CCND2, HOXD13, MAN1C1, CXCL10, MAFF, FKBP14, H2BC5, GDF15, DRAM1, TRNAU1AP, MYLK, DTX3L, TBC1D23, TTBK2, EGFR, IL1RAPL1, SOD2, BMP7, NFAT5, ANKRD12, PCDH20, CRISPLD2, FNDC3B, PGCKA1, TSC22D1, SOWAHC, LPAR4, SAMD4A, TGFB1I1, ZNF345, SLC19A1, PDP1, BNIP3L, KIF13A, THBS1, ALCAM, CTNNA1, FERMT2, PPL, CIITA, IL6ST, EFNA1, SOCS3, ICAM1, MGLL, PAQR8, CCDC9B, EDIL3, ETV4, PCMTD1, DEPP1, MBNL2, DNAJB6, ABCA1, BASP1, PLEKHA7, CRIM1, ZNF618, LDLRAD4, FHL2, MAP3K1, SLC25A15, CEMIP, FOSL2, GPC4, CFAP263, DUSP4, KDM4B, SLC25A18, ELL2
Column: 41598_2018_33306_MOESM1_ESM.xlsx-Sheet1-Gene_Symbol
Caption: with ascribed roles in cell cycle arrest, proliferation, and differentiation in BTICs such as THBS**1**  Supplementary Table 1

Paper: PMC6191418
